Gene lists read by software from the paper's tables and supplementary files (Rummagene). Names were converted to human gene symbols, whatever the organism studied; row order is not kept.

Genes (21): ABAT ARFGAP1 ATP5F1D ATP6V1C1 CKB EFHD2 EZR GAD2 MAP2 MAP2K1 PCCB PFKL PHB2 PPP3R1 RAP2B RPL14 RPL7 SUB1 TAGLN3 TUFM WASF1
Column: pbio.3001252.s005.xlsx-Figure_4-Figure_4C
Caption: blots can be found in S1 Raw Images, and numerical data underlying plots in **S1 Data**  Numerical data.Excel spreadsheet containing, in separate sheets, the underlying numerical data for Fig 1E–1J; Fig 2A–2J; Fig 3B and 3H; Fig 4C and 4D; Fig 5B and 5C; Fig 6C–6F, 6H, 6J and 6K; Fig 7A–7E; S1A–S1C Fig; S2A–S2C, S2E and S2F Fig; S3A–S3E and S3G Fig; S4B–S4F Fig.(XLSX)  Click here for additional data file

Paper: PMC8148373
